Paper: PMC8408221
Gene lists read by software from the paper's tables and supplementary files (Rummagene). Names were converted to human gene symbols, whatever the organism studied; row order is not kept.

Column: 41392_2021_748_MOESM1_ESM.docx-0-Gene
Caption: observed in the AD proband or in other individuals of this family (Supplementaty Table **S1**)  ACAA1 in AD Supplementary data-Luo-Yao 2021-8-17
Genes (10): APP COL4A1 CSF1R DNMT1 LRRK2 NOTCH3 PINK1 PSEN1 PSEN2 UNC5C

Column: 41392_2021_748_MOESM1_ESM.docx-1-Gene
Caption: observed in the AD proband or in other individuals of this family (Supplementaty Table **S1**)  ACAA1 in AD Supplementary data-Luo-Yao 2021-8-17
Genes (59): ACAA1 ACIN1 ADAMTS9 ADGRG4 ADRM1 ANKS4B APOE ATG16L1 CD44 CDK2 DHX30 DMD EPS15 ESRP2 EXD3 FIBIN FOXB2 GEMIN8 GJA8 GOT2 HIF1A IL21R INSM2 ITGA9 KCNH2 KNL1 LDHAL6B MAP2K3 MMP8 MON1A MYH1 MYH3 NDUFS6 NFRKB NPR1 OLFML2B OR4X2 POGLUT2 PSG4 PTPN14 RAD52 RCAN3 RNH1 SDK1 SLC44A2 SLC6A18 SPINT1 ST6GAL2 SULT1A2 TARBP2 TBC1D3D TET2 TMEM184A TMEM260 TTC21A ULK2 UTRN WWP2 ZFP36L2
